Paper: PMC6485638
Gene lists read by software from the paper's tables and supplementary files (Rummagene). Names were converted to human gene symbols, whatever the organism studied; row order is not kept.

Column: pone.0215745.s001.xlsx-Sheet1-UCSC_Gene_Name
Caption: NAV1 and GNAS genes were also differentially methylated in the CpG by CpG analysis (**S1 Table**)  List of the 298 CpG sites that were differentially methylated in placenta tissue from night shift workers compared to non-night shift workers (BH q<0.10).(XLSX)  Click here for additional data file
Genes (201): DIDO1, RPS6KA4, GGCT, PRRC2A, ADAMTS10, MAD1L1, SH3YL1, ZC3H18, TRAF3IP3, UBR5, SLC41A1, KIFC1, HDAC4, C1orf35, STX2, BLNK, SIX3, HPS3, CAPN10, BATF3, SRA1, RNF220, KRT15, CNIH3, TRAP1, RBM38, BANF1, LGI2, SCHIP1, SIRAL2, OLFML1, POGLUT3, ARB2A, CTBP1, ATP10A, NAV1, LPCAT1, FOXG1, SCRN1, IMPDH1, RFLNA, SEC16A, CTDSP1, PTPN6, PER1, NDRG2, ICA1, TEPSIN, DLX2, CLIP2, ZNF284, HOXC4, GSG1L, INTS3, TDO2, LTBP3, IL17REL, CLDN16, ADCY5, SDK2, NLRP9, PRDM11, DNM3, IQGAP2, DPEP2, IGDCC4, OXNAD1, NRM, MORN1, SPECC1, AHDC1, TRIL, FAM124B, LIMK2, CLDN9, LAMA2, LCE1E, MIPEP, PBX2, MFHAS1, BCAT1, C1QTNF3, MAB21L4, IER5L, PLEKHG6, FBXW7, DLG2, DNAAF5, PDE10A, CYB5R2, PLXND1, PIGG, SMPD1, ZNF500, RTKN, ATP13A1, AIFM3, PKP2, GALNT18, MSI2, AGAP1, AMPD2, FPR3, PLEC, TNS3, NR4A2, RPTOR, TCF19, PRSS12, ZIK1, PHRF1, RP1L1, ERI3, MEIS1, EGFL8, NCDN, FAM3D, FAM120A, EVX2, PGAM5, SFXN5, RGS12, EVI5L, THTPA, GNAS, CHD7, BAIAP2, FNTA, EVPL, CDYL2, NCKAP1, SDK1, WNT5A, FBXL18, ZBTB22, RGL2, DIP2C, KCNA4, FBLN2, TAS1R1, EGLN2, PCTP, CCDC88C, TBC1D5, AMDHD2, ANKS6, ARID1B, U2AF1, H6PD, MED7, EP400, LRRC2, TRIM26, TAPBP, WNT3A, GALNT16, HAPLN1, TMEM250, SRRM4, COL18A1, ADAMTSL3, GLI3, NUMA1, CLEC16A, WDR37, TNIP1, ASRGL1, CTDSPL, DPYSL2, VOPP1, DNASE2, RUNX3, IPO4, EVL, TUBGCP2, GABRG1, SORBS2, NCAPD3, RAP1A, HDLBP, FOSL2, AGER, RHOT2, TLDC2, PLXNA2, BCL2L2, ZCCHC7, PKHD1L1, PFKFB3, MUTYH, HHIPL1, CLDN12, MYCBP2, HOXA5, PRDM16, TGFBR2, SNRNP48, PCDHGA4, EFNA5, MXRA8, TMED2

Column: pone.0215745.s002.xlsx-Sheet1-Ensemble_Gene_ID
Caption: levels of KRT15 were associated with methylation in cg11983245 (β1 = 7.895, p-value = 8.04E-05)(**S2 Table**)  Table of results from expression quantitative trait methylation (eQTM) analysis of genes within 100kb of CpG sites with BH q<0.05.The data used in this analysis came from RICHS samples that had both methylation and RNAseq data available (n = 199).(XLSX)  Click here for additional data file
Genes (14): ZNF184, KRT15, ANO7, CCDC88B, GPANK1, CLDN6, SMPD1, PPP1R7, TEPSIN, KRT19, RGL2, ACBD4, MICB, RAB29

Column: pone.0215745.s002.xlsx-Sheet1-Gene
Genes (13): MICB, RAB29, GPANK1, SMPD1, KRT15, CCDC88B, CLDN6, RGL2, PPP1R7, ZNF184, KRT19, ACBD4, TEPSIN

Column: pone.0215745.s004.xlsx-Sheet1-UCSC_Gene_Name
Caption: mouse expression database[27] and found 27 out of the 45 genes (60%) displayed rhythmic expression[28](**S4 Table**)  Table of results from CircaDB analysis of EWAS gene results (n = 45 genes, q<0.05).Gene list was entered and analyzed using a JTK q-value filter with a probability cut-off of 0.05 and JTK phase range of 0–40 of all available CIRCA mouse databases.(XLSX)  Click here for additional data file
Genes (40): BAIAP2, ARB2A, TAPBP, RPS6KA4, SMPD1, ERI3, SIRAL2, PRRC2A, DPEP2, CYB5R2, NAV1, ZNF284, MAB21L4, BATF3, EGFL8, CLDN9, GALNT18, HDLBP, CLEC16A, PTPN6, KRT15, SLC41A1, CDYL2, MFHAS1, FBXW7, UBR5, GALNT16, PLEKHG6, DIP2C, HAPLN1, MSI2, HDAC4, PKHD1L1, ZBTB22, MXRA8, RHOT2, TUBGCP2, LRRC2, BANF1, IQGAP2
